Paper: PMC13774145
Gene lists read by software from the paper's tables and supplementary files (Rummagene). Names were converted to human gene symbols, whatever the organism studied; row order is not kept.

Column: Table3.xlsx-MonoMac_top_markers-gene
Genes (277): ABCA13, ABTB3, ADAMTS2, ADGRB3, AFF2, AHR, ALDH1A1, ALPL, AMPD3, ANKRD36, ARG1, ASGR1, ASPM, ASTL, ATP5MJ, ATP8B4, BCL2L15, BIRC5, BMX, C4BPA, CA4, CAMK2N1, CAMP, CASP5, CCL5, CCNA2, CD160, CD177, CD24, CD247, CD274, CD40, CD7, CD70, CD79B, CD96, CDCA3, CDCA5, CDK1, CDKN1C, CDT1, CEACAM6, CEACAM8, CEBPE, CENPM, CEP55, CHI3L1, CHI3L2, CHIT1, CKB, CLC, CLEC10A, CLEC4D, CLEC4F, CLIC3, CLTCL1, CMTM2, CMTM5, COL17A1, CR1, CRISP3, CRISPLD2, CTSD, CTSL, CTSW, CTTN, CXCL10, CXCL5, CXCL9, CXCR1, CXCR2, CYP1B1, CYP4F22, DACH1, DEFA4, DGAT2, DLGAP5, DMKN, DNAAF9, DOCK4, DSC2, E2F8, ELANE, ELAPOR1, EPHB1, ERG, ESAM, F5, FAM20A, FBXL13, FCGR3B, FCRL6, FGFBP2, FMN1, FSTL3, FUT7, G0S2, GAS6, GGT5, GNAZ, GNG10, GNLY, GP1BA, GP1BB, GP9, GPR141, GPR84, GPX1, GZMH, GZMK, H1-10, H2AC6, H2BC12, H2BC4, HAPLN3, HBA1, HBA2, HBB, HCAR2, HCAR3, HERC5, HIC1, HLA-DQA2, HLA-DQB2, HOMER3, HOXC4, HP, IDO1, IFI27, IFIT1, IFIT2, IFIT3, IFIT5, IFITM2, IFITM3, IFNG, IL18R1, IL1R2, IL1RN, INHBA, IQGAP3, IRAK2, ISG15, ITGA9, ITGB3, KIR3DL2, KLF12, KLRB1, KLRC1, KLRC3, KLRF1, KLRG1, KNDC1, KREMEN1, KRT23, LAIR2, LAMP3, LCN2, LGALSL, LIMK2, LINGO2, LRRC4, LRRN1, LTB, LTF, LYPD2, M1AP, MANSC1, MATK, MGAM, MGST1, MKI67, MME, MMP8, MMP9, MPIG6B, MRC1, MT1X, MTARC1, MX1, MYBL2, MYCBP, NAB2, NCALD, NCR3, NDUFA11, NEURL1, NOP2, NOTCH2NLA, NRG1, OLFM4, OLR1, ORM1, ORM2, P2RY14, PALD1, PDE4D, PDE7B, PDE8B, PGLYRP1, PI3, PID1, POLE, PPBP, PPCDC, PPP1R17, PRDX2, PRF1, PRLR, PROK2, PRSS23, PTCRA, PTMS, PTPRN2, PYHIN1, QPCT, RAB44, RETN, RIGI, RNF144A, ROPN1L, RORA, RSAD2, S100A12, SAMD3, SCIMP, SEPTIN4, SERPINB10, SGCD, SH2D1B, SH2D2A, SKA1, SKAP1, SLC24A3, SLC26A6, SLC2A5, SLC37A3, SLC38A1, SLC45A4, SNED1, SOCS1, SPON2, STAT4, SUSD3, SYNJ2, TC2N, TCN1, TCN2, TCP10L, TECPR2, TFF3, TGM2, THBS1, TIGIT, TIMM10, TMEM205, TMEM38A, TMEM40, TNFSF10, TNIK, TOP2A, TP53I11, TPST1, TREML1, TRIB2, TROAP, TUBB1, TYMS, UGCG, VEPH1, VMO1, VNN1, VNN2, VSIG4, WDR49, XCL1, XCL2

Column: Table8.xlsx-major_HC_communications-ligand
Genes (62): ANGPTL1, ANXA1, APP, BAG6, BTLA, CCL3, CCL3L3, CCL5, CD160, CD48, CD55, CD6, CD69, CD86, CD99, CLEC2B, CLEC2D, COL4A4, FCER2, FLT3LG, GRN, HLA-A, HLA-B, HLA-C, HLA-DMA, HLA-DMB, HLA-DOA, HLA-DOB, HLA-DPA1, HLA-DPB1, HLA-DQA1, HLA-DQA2, HLA-DQB1, HLA-DRA, HLA-DRB1, HLA-DRB5, HLA-E, HLA-F, ICAM1, ICAM2, IL16, IL18, IL7, LAIR1, LCK, LGALS9, LPAR1, MIF, MPZL1, NAMPT, NCAM1, NEGR1, PECAM1, PPIA, PTPRC, SELPLG, SEMA4A, SEMA4D, TGFB1, TNF, TNFSF13, TNFSF13B

Column: Table8.xlsx-major_HC_communications-receptor
Genes (53): ADGRE2, ADGRE5, ALCAM, BSG, CCR1, CD22, CD244, CD28, CD38, CD4, CD44, CD72, CD74, CD8A, CD8B, CD99, CNR2, CYSLTR1, ESR1, FLT3, FPR1, HAVCR2, ITGAL, KLRB1, KLRC1, KLRK1, LILRB1, LILRB3, LILRB4, MPZL1, NCAM1, NCR3, NEGR1, P4HB, PECAM1, PILRA, PILRB, PLXNB2, PPARA, PPARD, PTGER2, PTGER4, PTPRC, RORA, SELL, SORL1, SORT1, SPN, TNFRSF13B, TNFRSF13C, TNFRSF14, TNFRSF1A, TNFRSF1B

Column: Table8.xlsx-major_HC_communications-pathway_name; Table8.xlsx-major_HC_communications-pathway_name_publication_label
Genes (27): APP, BTLA, CD160, CD48, CD6, CD86, CD99, CRYGC, FCER2, FLT3, GRN, IL16, IL1A, IL2, LAIR1, LCK, MIF, MPZ, NAMPT, NCAM1, PECAM1, PTPRC, SELPLG, SEMA3F, SULT2A1, TNF, TNFSF13B

Column: Table8.xlsx-major_CAEBV_communications-ligand
Genes (45): ANGPTL1, ANXA1, APP, CD160, CD55, CD6, CD69, CD99, CLEC2B, CLEC2D, FCER2, GRN, GZMA, HLA-A, HLA-B, HLA-C, HLA-DMA, HLA-DMB, HLA-DOA, HLA-DOB, HLA-DPA1, HLA-DPB1, HLA-DQA1, HLA-DQA2, HLA-DQB1, HLA-DRA, HLA-DRB1, HLA-DRB5, HLA-E, HLA-F, ICAM1, ICAM2, IFNG, IL16, LAIR1, LGALS9, MIF, NEGR1, PECAM1, PPIA, PTPRC, RETN, SELL, SELPLG, TNFSF13B

Column: Table8.xlsx-major_CAEBV_communications-receptor
Genes (31): ADGRE5, ALCAM, BSG, CAP1, CD22, CD34, CD38, CD4, CD44, CD74, CD8B, CD99, F2R, FPR1, ITGAL, KLRB1, KLRC1, LILRB3, LILRB4, NEGR1, P4HB, PECAM1, PILRA, PTGER4, PTPRC, RORA, SELL, SORL1, SORT1, TNFRSF13C, TNFRSF14

Column: Table8.xlsx-MonoMac_IFNg_target_gene_stats-gene
Genes (35): B2M, CD274, CD74, CIITA, CXCL10, CXCL9, GBP1, GBP2, HAVCR2, HLA-A, HLA-B, HLA-C, HLA-DPA1, HLA-DPB1, HLA-DRA, HLA-DRB1, IFITM1, IFITM3, IFNGR1, IFNGR2, IRF1, IRF7, ISG15, JAK1, JAK2, LGALS9, LILRB1, LILRB2, MX1, OAS1, PDCD1LG2, STAT1, TAP1, TAP2, VSIR

Column: Table8.xlsx-Tcell_MonoMac_pathways-pathway_name; Table8.xlsx-Tcell_MonoMac_pathways-pathway_name_publication_label
Genes (8): APP, CD40, CD86, CRYGC, GRN, MIF, SELPLG, TNF

Column: Table9.xlsx-lipid_gene_stats-gene
Genes (28): ACADVL, ACSL4, CD36, CPT1A, CPT1B, FABP5, FASN, GPX4, GZMB, HAVCR2, HMGCR, IFNG, LAG3, LDLR, NR1H3, PCSK9, PDCD1, PPARA, PRF1, SCAP, SLC27A1, SOAT1, SREBF1, SREBF2, TIGIT, TNF, TOX, XBP1

Column: Table9.xlsx-glucose_amino_gene_stats-gene
Genes (92): ACO2, AHR, ALDOA, ARG1, ARG2, ASL, ASS1, ATP5F1A, ATP5F1B, BCAT1, BCAT2, BCKDHA, BCKDHB, BNIP3, COX4I1, COX5A, CS, DBT, ENO1, G6PD, GAPDH, GCLC, GCLM, GLS, GLUD1, GLUL, GPI, GPX4, GSR, GSS, HAAO, HIF1A, HK1, HK2, IDH2, IDO1, IDO2, KMO, KYNU, LAMTOR1, LAMTOR2, LDHA, LDHB, MDH2, MTHFD2, MTOR, NDUFA1, NDUFA2, NDUFB8, NOS2, OGDH, PFKM, PFKP, PGAM1, PGD, PGK1, PHGDH, PKM, PRKAA1, PRKAA2, PSAT1, PSPH, RHEB, RICTOR, RPTOR, RRAGA, RRAGC, SDHA, SHMT1, SHMT2, SLC16A1, SLC16A3, SLC1A4, SLC1A5, SLC2A1, SLC2A3, SLC2A6, SLC38A1, SLC38A2, SLC38A5, SLC3A2, SLC7A1, SLC7A11, SLC7A2, SLC7A5, TALDO1, TDO2, TKT, TPI1, TSC1, TSC2, VEGFA

Column: Table9.xlsx-focused_metabolism_gene_DEG-gene
Genes (106): ACADVL, ACO2, ACSL4, AHR, ALDOA, ARG1, ARG2, ASL, ATP5F1A, ATP5F1B, BCAT2, BCKDHA, BCKDHB, BNIP3, CD36, COX4I1, COX5A, CPT1A, CPT1B, CS, DBT, ENO1, FABP5, FASN, G6PD, GAPDH, GCLC, GCLM, GLS, GLUD1, GLUL, GPI, GPX4, GSR, GSS, GZMB, HAVCR2, HIF1A, HK1, HMGCR, IDH2, IDO1, IFNG, KYNU, LAG3, LAMTOR1, LAMTOR2, LDHA, LDHB, LDLR, MDH2, MTHFD2, MTOR, NDUFA1, NDUFA2, NDUFB8, NR1H3, OGDH, PDCD1, PFKM, PFKP, PGAM1, PGD, PGK1, PHGDH, PKM, PPARA, PRF1, PRKAA1, PSAT1, PSPH, RHEB, RICTOR, RPTOR, RRAGA, RRAGC, SCAP, SDHA, SHMT1, SHMT2, SLC16A1, SLC16A3, SLC1A4, SLC1A5, SLC27A1, SLC2A1, SLC2A3, SLC2A6, SLC38A1, SLC38A2, SLC38A5, SLC3A2, SLC7A1, SLC7A5, SOAT1, SREBF1, SREBF2, TALDO1, TIGIT, TKT, TNF, TOX, TPI1, TSC1, TSC2, XBP1
